Source: Rummagene, which extracts columns of genes from supplementary tables. Genes are given as human symbols even where the study used another organism, and not in the table's order.

Genes (522): A2M, AADAT, ABCA12, ABCC2, ABCC4, ABHD2, ABTB3, ACSM2B, ACTN4, ADAMTS3, ADCY5, ADCY8, ADCY9, ADGRD1, ADGRV1, ADM2, ADRA2A, AFM, AHCYL1, AHSG, AKAP10, AKR1C3, ALB, ALG10, ALG10B, ALK, ALX1, ANK2, ANKRD17, ANKRD30BL, ANTXR1, ANXA10, ANXA5, ANXA7, APELA, APOB, ASCC2, ASCC3, ASPG, ASS1, ATIC, ATM, ATP5MC3, ATR, AVIL, AVPR1A, AXIN2, B3GLCT, B4GALT5, BAIAP2, BCAM, BCKDHB, BCL2L14, BCOR, BDNF, BICRA, BLTP3A, BMP5, BMP7, BMPR1A, BPTF, BRAF, BRINP3, BTBD3, C16orf54, C21orf58, C4BPA, C9orf72, CAB39, CACNA2D3, CARTPT, CBLN1, CCDC102B, CCDC191, CCDC50, CCDC69, CCDC71L, CCDC73, CCDC77, CCHCR1, CCSER2, CD160, CD28, CD34, CDH19, CDH20, CDH7, CDH8, CDIN1, CDK14, CDK17, CDYL, CEP112, CEP70, CERK, CFAP54, CH25H, CLASP1, CLASP2, CLCN6, CLIP2, CLMN, CLNK, CLSTN2, CMBL, CNGB3, CNOT12, CNTNAP2, COG3, COL18A1, COL24A1, COL27A1, COL6A3, COLEC12, COMMD10, COPB1, COPS7A, CPS1, CROCC, CRPPA, CSMD1, CSMD2, CSRNP3, CST7, CTDSPL, CTNNA2, CTNNA3, CTNND1, CTNND2, CTNS, CTPS1, CTR9, CTSZ, CYP26A1, CYP2C19, CYRIB, DCDC1, DCN, DCP1A, DCP1B, DDAH1, DENND2D, DENND5B, DGKG, DIP2C, DIPK2A, DKK2, DMAC1, DMD, DMXL1, DNAH9, DNAJC1, DOCK5, DOCK6, DSCAM, DTD1, DUSP10, DUSP22, DUSP23, DYRK1A, E2F3, EFCAB12, EHBP1, EHMT1, ELAPOR2, ELF5, ELMO1, ELP2, EMB, EMID1, ENKUR, ENPEP, EPHA3, EPHA4, EPYC, ERBB4, ERCC4, ETS1, ETV7, EWSR1, EYA1, FAF2, FAM135B, FAM193A, FAM9B, FERRY3, FGFR2, FHIP1A, FHIP2A, FOXB1, FOXK2, FOXN4, FRMD4A, FSCB, FUT8, FXR2, FXYD5, FYN, GABRA6, GALR1, GAS6, GATAD2B, GBF1, GHR, GNA12, GNAS, GNG13, GOLM1, GOT2, GPC3, GPN1, GPR37L1, GRAMD1A, GRID2, GRIK2, GRM5, HADHB, HAL, HAO1, HCN1, HDAC7, HELT, HGF, HLA-DQB2, HMBOX1, HMHB1, HOMER1, HPS4, HS1BP3, HS6ST3, HTR1E, IFI6, IFNA13, IGFBP3, IL17A, INPP5E, INSC, INSRR, IPO5, IPPK, ITGB1, ITGBL1, ITPR1, ITSN2, JPH1, KCNJ2, KCNMA1, KCTD5, KDM2A, KIAA0232, KIAA1217, KLHL7, KLK14, KRTAP5-7, KSR2, LARP4B, LHX3, LIMS2, LIPA, LIX1L, LRRC28, LRRC55, LSM12, LUZP2, MAD1L1, MAIP1, MAN1C1, MAP4K4, MB, MBD5, MCF2L, MCM6, MDM4, MED27, MEF2A, MEGF6, MEIKIN, MGLL, MIB1, MINDY2, MLLT10, MLLT3, MN1, MRO, MTG2, MTTP, MTX2, MYB, MYO18A, NAALADL2, NAB1, NALCN, NBDY, NCAM1, NDFIP1, NEO1, NEUROD1, NFASC, NFIA, NFX1, NICN1, NINJ2, NIPSNAP2, NKAIN3, NLGN4Y, NLN, NONO, NOTCH2, NOX4, NR3C1, NR5A2, NRG2, NRIP1, NRSN1, NRXN1, NRXN3, NTM, NTRK3, NUBPL, OR11A1, OR5AC2, OSBPL9, PAK4, PARD3, PARD3B, PARG, PBX1, PCDH10, PCDH17, PCDH7, PCSK5, PCSK7, PDCD1LG2, PDE3A, PDIA4, PECR, PELI2, PFAS, PFKP, PGAP2, PHF19, PICALM, PID1, PIGQ, PIP5K1A, PLA2G4C, PLA2R1, PLB1, PLCG1, PLOD3, PLXNA4, POLN, POT1, POU3F2, POU3F4, PPARA, PPARD, PPDPFL, PPP1CB, PPP1R3B, PPP4R4, PRKG2, PSMD13, PSME3, PSME3IP1, PTCHD4, PTPN12, PTPN13, PTPN23, PTPRG, PTPRZ1, PTTG2, PUM2, RAD23B, RAPGEF2, RASAL2, RASSF5, RASSF9, REEP1, REEP3, RERE, RIBC2, RIOK3, RNF144B, RNF149, RNF43, RNGTT, RORA, RPL27A, RPS6, RPS6KC1, RSF1, RTF1, RTRAF, RUBCN, RUNDC3B, RYBP, SACK1B, SAMD12, SAMD4A, SAP25, SCCPDH, SDK1, SEC14L2, SEC23A, SEMA3A, SEMA6B, SERPINA12, SETBP1, SETD1B, SGCD, SGK1, SH2D4A, SH3RF1, SHANK2, SHQ1, SIK2, SIM1, SIRT4, SLC16A10, SLC17A3, SLC29A3, SLC35D1, SLC38A4, SLC39A12, SLC40A1, SLC41A3, SLC4A5, SLC6A15, SLC6A6, SLC9A6, SLC9D1, SLF2, SLITRK1, SMAD6, SMARCB1, SNTA1, SNTG1, SNX5, SOCS6, SP1, SPIN4, SPRY3, SRRM2, ST3GAL1, ST3GAL5, ST6GALNAC1, ST8SIA2, STK10, STYK1, SYT8, TANC1, TBC1D5, TBCA, TCERG1L, TECRL, TENM1, TENM4, TENT2, TEX13C, TGM7, TLE1, TMEM45B, TMEM72, TNR, TPCN2, TPK1, TRAPPC12, TRAPPC9, TRDN, TRIM44, TRIP12, TRPM3, TRPM7, TRPS1, TSHR, TSPAN5, TYK2, TYRP1, TYW1B, UBR4, UBTF, UBXN2B, UGP2, UNC45B, UPP2, USP10, USP6NL, VPS45, VWC2, WBP1L, WDFY3, WDR19, WDR20, WDR49, WDR59, WDR88, WNT11, XKR4, XPR1, XRCC4, XRCC6, YJEFN3, ZBTB20, ZC3H11D, ZFP30, ZIC4, ZMAT3, ZMIZ1, ZMYM1, ZNF169, ZNF254, ZNF407, ZNF420, ZNF44, ZNF626, ZNF675, ZNF695, ZNF785, ZNRF4, ZPLD1, ZSWIM6
Column: mmc2.xlsx-shortIS-GeneName

Paper: PMC13182792
